Paper: PMC2758898
Source: Rummagene, which extracts columns of genes from supplementary tables. Genes are given as human symbols even where the study used another organism, and not in the table's order.

Column: 1755-8794-2-61-S1.XLS-SuppTable3-Unnamed_1
Caption: cancer genes vs. OMIM genes show significant difference in all three topological features (Figure **1**)  Additional file 1Supplementary Table S1-S3. Supplementary Table S1 Comparisons of network topological features among gene groups. Supplementary Table S2 Comparisons of Ka and Ka/Ks among gene groups. Supplementary Table S3 COSMIC and OMIM genes having probability greater than 0.5 from the SVM classifier  Click here for file
Genes (197): EPHB4, IKBKE, MDC1, KLF10, STAT4, ETS2, HHEX, DDR2, MARK2, EPHA7, GHR, WEE1, MAP3K5, HOXD10, NR2C2, PITX1, VAV1, KHDRBS1, ROCK2, ERCC1, HDAC9, CCNA2, GRK2, ACACA, TBK1, FER, AKT3, RPA1, TGFBR1, RAD23B, TNFRSF13B, CSF1R, AHR, FOXC2, LIG1, NCOR1, VDR, HDAC2, STK4, EPHA3, PRKCZ, JAK1, MAP3K3, EPHA5, CSNK2A2, PRSS12, RAD18, PIK3C3, THRA, NFKB1, EIF2AK3, ROCK1, ACVR1, PAX2, FLT1, ARHGEF4, TFDP1, FYN, BMPR1B, NCOA3, PRKCQ, NPR1, AXIN1, RFXANK, MCM7, RUNX2, YES1, EPAS1, JAK3, ETS1, NEK6, IKBKB, MAP3K11, SP3, KDR, E2F1, MAPKAPK2, MATK, MAPK8, FOXE1, E2F4, SRPK1, PAK1, ELF1, IRF1, STK24, PAX1, NTRK2, COX7A2, BMX, BARD1, TAF1, PRKCD, GUCY2F, BCAR3, RIPK2, RORB, GUCY2C, LYN, HCK, HDAC7, LATS2, POLE2, STK38L, NR3C1, CBLB, PTK2, BATF, CUL1, MAP2K5, MAP3K13, ZAP70, TYK2, GAA, STAT6, FOXP2, FOXI1, LIMK1, INSRR, NKX2-1, ITSN2, ROR1, BTK, EGR1, MAP3K20, PPARA, PDX1, NOTCH2, INSR, STAT5A, DLX3, SMARCE1, EXO1, PRKCE, FRK, PIK3CG, RIPK1, ERBB3, TMPRSS15, MSH3, XRCC5, E2F5, E2F3, SPIB, MRE11, CDK7, BMPR2, CAMKK2, HIF1A, MAPK12, GUCY2D, STAT1, AR, RAF1, SIX1, PKMYT1, PRKCA, PIK3C2G, ERN1, NCOA1, KAT2B, ETFB, MAPK14, RELB, TOPBP1, ACLY, TGFBR2, TP73, TRAF6, CHEK1, CCNH, CEBPE, PTK2B, IGF1R, ATF3, LHX3, SMARCC2, MS4A2, AXL, MSH4, PDPK1, FOXA1, PARP1, POLD1, LATS1, EPHA2, HDAC4, THRB, RAD50, HDAC5, HNF4A, TEK, STK3, STAT5B, MSX1, SRF, CHUK
